Paper: PMC7368672
Source: Rummagene, which extracts columns of genes from supplementary tables. Genes are given as human symbols even where the study used another organism, and not in the table's order.

Column: 12920_2020_Article_754.nxml--Gene
Caption: and post- standardized were presented in Supplementary Figure 1. The 54,675 probes corresponding to **2**  The DEGs of merged data set with the use of criteria of adjust P value < 0.05 and |log2FC| ≥ 1IGFBP2C1orf105FHL2CHGBATP1B4
Genes (5): ATP1B4, C1orf105, CHGB, FHL2, IGFBP2

Column: 12920_2020_754_MOESM7_ESM.docx-0-Gene
Caption: standardized and the results of pre- and post- standardized were presented in Supplementary Figure **1**  Additional file 7: Table S1. The DEGs of merged data set with the use of criteria of adjust P value < 0.05 and |log2FC| ≥ 0.58. Table S2. Summary of GSEA result with FDR Q-value < 0.05 and FWER P-value < 0.05
Genes (24): ANGPTL2, ATP1B4, BCHE, BEX2, C1QC, C1orf105, CHGB, COLQ, CXCR4, DHRS9, FHL2, HSP90AB1, HTR2B, IGFBP2, IGFBP3, LAPTM5, LBH, LRRC49, MCOLN3, NPR3, OTOGL, PDE8B, SLC26A9, SNAI2
